Paper: PMC5953923
Gene lists read by software from the paper's tables and supplementary files (Rummagene). Names were converted to human gene symbols, whatever the organism studied; row order is not kept.

Column: 41598_2018_25578_MOESM3_ESM.csv--gene_name
Caption: 707 canonical miRNAs. The second set we used, called putative mirtrons set (Supplementary Table **S3**)  Supplementary Table S3
Genes (192): LRRC45 SMG9 ASF1B C6orf132 NPIPA1 RNF25 ELMOD3 MIDN MAP4K2 TOMM40 SLC25A6 SLC9A7 RAD23A RAD9A ATP2A3 COL27A1 CENPM CDK4 EFTUD2 DCXR VASP LRP5 USF2 FAT2 SPAG5 RNF114 GRAMD1B SF3A1 HAUS5 KMT2B MADD NXF1 HDAC1 PHGDH PIEZO1 WRNIP1 PDF THRA CDAN1 NOLC1 MAP3K6 PTBP1 CORO1A RCC1 MAN1B1 CAD PDCD11 XRCC1 PPP5C CYLD ADGRB2 STAB1 LMNB2 PC GCN1 SAMD4B PNPLA7 ANKRD24 HSPG2 NOC4L BCAT2 ABR PLXNA3 RFX1 RMND5B GPR108 MUTYH GNL2 GOLGA8F CASKIN2 ANAPC15 SARS2 TTN GATAD2A MACROH2A1 PFN1 SYT8 AKR1A1 NPIPA8 FCHO1 COPE CLCN7 ADAMTS10 NFE2L1 CUX2 TAOK2 MMP14 HSPA8 PLEC CELSR2 RBM23 TSPOAP1 ZNF385A UGCG BSG SFSWAP TPM4 FBXL19 FANCD2 CNOT3 ARHGEF18 HR RECQL5 SPTAN1 TIMM50 ANKRD13D PKM CHCHD1 SLC29A1 PKN3 CAPN1 DOK3 FLNC TBC1D24 CARMIL2 EIF3B TRAF7 PHF2 KRT14 GGA3 PHRF1 ZNF335 NCKIPSD N4BP3 TRAF4 MLXIPL TIMM10 ENO1 NELFA NPIPA3 BLTP2 FARSA ZYX ARFGAP3 CHD1L MGAT5B TRMT1 LAMA4 PKD1 SLC35H1 RRP9 TMC6 THOC5 BRD8 KIF1A MINK1 INTS1 CHD8 NPIPA5 U2AF2 LONP1 HYPK TNFRSF1A SBNO2 POLR1B DHX38 RARA SYP ULK1 SF3A2 ARHGAP30 FLNA CRABP2 MYBPC3 PSMB10 CACNB3 NPIPA7 NBEAL2 OTUD7B PAPOLG NRBP2 CYB5R3 MBOAT7 ACADVL PTPN7 CPT1B OSBP2 NLRC3 SHROOM3 MTSS1 USP21 ARPC1B SLC25A11 STAC3 MED12 MCOLN1 METTL17 SLC38A10 DHPS NDRG2 GRAMD1A CNTROB
